Paper: PMC9387871
Gene lists read by software from the paper's tables and supplementary files (Rummagene). Names were converted to human gene symbols, whatever the organism studied; row order is not kept.

Column: pone.0272093.s020.xlsx-top_correlations_LF1-ENSG; pone.0272093.s020.xlsx-top_correlations_LF1-gene_name
Caption: Node degree of the features per latent factor.The node degree of the features selected per latent factor is documented in descending order. Also, top 50 correlations per latent factor are reported.(XLSX)  Click here for additional data file
Genes (29): ARHGAP30, ARL4C, C1S, CD247, CD83, CTLA4, CTSC, FPR3, HCLS1, HLA-DRA, HNMT, IRF1, IRF5, IRF8, ITGB2, JAK3, LCP2, LYZ, MAFB, MILR1, MPEG1, PARVG, PIK3R5, SAMHD1, SLAMF8, STAT1, STK26, STXBP2, TAP1

Column: pone.0272093.s020.xlsx-top_correlations_LF1-cpg_genes
Genes (16): CAVIN1, CSRNP1, DNMT3A, DNPEP, LIMS2, LRFN1, NHSL1, PDLIM2, PLEKHM3, RALGDS, RARA, RASSF1, SH2D3C, SLC25A4, SZRD1, TPM1

Column: pone.0272093.s020.xlsx-top_correlations_LF2-ENSG; pone.0272093.s020.xlsx-top_correlations_LF2-gene_name
Genes (34): ACBD3, ARID4B, BLOC1S6, BNIP2, CASD1, CDC50A, CDC73, CSNK1G3, DDX46, DIPK1A, FBXL3, FBXO3, GNPDA2, IFT88, LRP12, OXR1, PNPLA8, PPIG, PPP4R3B, PSIP1, RB1, RDX, RPRD1A, SLC25A40, SUZ12, TAF2, TDG, TSNAX, USP1, USP12, UTP23, ZHX1, ZNF25, ZNF780A

Column: pone.0272093.s020.xlsx-top_correlations_LF2-cpg_genes
Genes (12): APLP2, ARHGEF10, CFI, DCUN1D4, DOCK4, EXOC4, LRRC43, PDE10A, PDE4D, RBFOX1, SRPK2, ZNF281

Column: pone.0272093.s020.xlsx-top_correlations_LF3-ENSG; pone.0272093.s020.xlsx-top_correlations_LF3-gene_name
Genes (15): AKAP12, ANXA4, C1S, CADPS, ENDOD1, ERC2, HNMT, JHY, KCNJ3, MID1, NPY1R, SLC39A8, TMEM43, TNC, TPM3

Column: pone.0272093.s020.xlsx-top_correlations_LF3-cpg_genes
Genes (24): ATP11A, CDC42EP3, CTBP2, GPSM1, HLX, KDM4B, KLF13, LIMS2, MB, MBP, MTMR14, MYO18A, MYO1F, NAA60, PRXL2A, SCN8A, SLC12A7, SLC25A4, TPM1, TRAPPC12, TSPAN9, WDR5, WNK2, ZNRF1

Column: pone.0272093.s020.xlsx-top_correlations_LF4-ENSG; pone.0272093.s020.xlsx-top_correlations_LF4-gene_name
Genes (14): ACO1, ALDH5A1, C5orf22, CSNK2A1, DYNC1I2, FECH, MMGT1, NOLC1, PGAP4, SERINC3, SLC25A12, TEX2, TPP2, VWA8

Column: pone.0272093.s020.xlsx-top_correlations_LF5-ENSG; pone.0272093.s020.xlsx-top_correlations_LF5-gene_name
Genes (40): ACAD9, ALDOA, BCKDK, BDH1, CDK18, CHCHD10, CHCHD6, CKM, CYC1, ECSIT, EIF5A, FITM1, FN3K, GTF3C5, HDHD5, HMGA1, MAST3, MLF2, MRPS11, NDUFV1, NFYC, PABPC4, PHPT1, PLCD3, POMGNT2, PSMD8, PTGDR2, PXMP2, RAD23A, RPUSD3, RTL8C, SLC25A11, SNTA1, THAP4, THEM6, TIMM17B, TIMM50, TMEM38A, UBAC1, UBE2M

Column: pone.0272093.s020.xlsx-top_correlations_LF5-cpg_genes
Genes (10): AGAP1, CEMIP2, CRTAC1, CTIF, ID3, PGAM1, RAD51B, TBC1D14, ULK4, ZNF385A
